Paper: PMC12409423
Gene lists read by software from the paper's tables and supplementary files (Rummagene). Names were converted to human gene symbols, whatever the organism studied; row order is not kept.

Column: main.nxml-Table_3-Gene1
Genes (5): HSPA1A, GAPDH, ARG2, RORC, RPS6KA1
